Source: Rummagene, which extracts columns of genes from supplementary tables. Genes are given as human symbols even where the study used another organism, and not in the table's order.

Genes (10): ACTR1A, FNIP2, LYN, PCGF5, PON2, RASD1, SNX33, TBC1D2B, TMEM87A, TP53INP1
Column: oncotarget-13-28233-s002.xlsx-Sheet2-Unnamed_1; oncotarget-13-28233-s002.xlsx-Sheet4-Unnamed_1; oncotarget-13-28233-s002.xlsx-Sheet8-Unnamed_1

Genes (8): FBXW11, GOLM2, GPC4, LRIG1, LTBP3, PHF2, SAT1, SCAMP2
Column: oncotarget-13-28233-s002.xlsx-Sheet5-Unnamed_1; oncotarget-13-28233-s002.xlsx-Sheet6-Unnamed_1

Paper: PMC9131939
